Paper: PMC5896562 (part 22 of 67)
Gene lists read by software from the paper's tables and supplementary files (Rummagene). Names were converted to human gene symbols, whatever the organism studied; row order is not kept.

Column: NIHMS882515-supplement-Supp_Table_4.xlsx-GSEA_Genesets_Analyzed-CHDH
Caption: to annotate differentially enriched biological pathways (Fig. 2b, c, Extended Data Fig. 4, and **Supplementary Table 4a–f**)
Genes (1511): A2M, AAAS, AAK1, ABCA3, ABCB7, ABCB8, ABCC10, ABCD3, ABCF1, ABCF2, ABHD5, ABHD6, ABI2, ABL1, ABTB1, ABTB2, ACACA, ACADM, ACER3, ACOT7, ACP1, ACSL4, ACTG2, ACTN4, ACTR6, ACVR1B, ADA, ADAM11, ADCY3, ADCY9, ADK, ADM, ADRB2, AEBP1, AFF4, AGER, AGFG1, AGO1, AGO2, AGRN, AHCYL1, AHNAK, AHRR, AHSA1, AIFM2, AIMP1, AK1, AKAP1, AKAP11, AKAP12, AKAP19, AKAP9, AKR1A1, AKT3, AKTIP, ALAS1, ALDH3B1, ALDH6A1, ALDH7A1, ALDH9A1, ALG3, ALG8, ALOX15, AMACR, AMPD2, ANAPC10, ANG, ANGPTL2, ANGPTL4, ANKH, ANKRD11, ANKRD37, ANKS1A, ANLN, ANTXR2, ANXA1, ANXA2, AOC2, AP1S1, AP1S2, AP5M1, APAF1, APBA3, APBB1, APEX1, APH1A, APLP1, APP, APTX, AQP11, ARAF, ARAP1, ARCN1, ARF3, ARFIP2, ARGLU1, ARHGAP15, ARHGAP20, ARHGAP26, ARHGEF16, ARHGEF2, ARHGEF40, ARHGEF9, ARID4A, ARL1, ARL15, ARL4A, ARMC8, ARMC9, ARMCX2, ARNT, ARPC3, ART3, ASAH1, ASAP1, ASB8, ASH2L, ASIC1, ATF3, ATF6, ATM, ATP1A1, ATP5F1B, ATP5MC1, ATP5MC2, ATP5MC3, ATP5MJ, ATP5MK, ATP6V0E2, ATP6V1C1, ATP6V1E1, ATP6V1G2, ATP7A, ATP7B, ATP8B1, ATR, AUH, AURKA, AVPI1, AZGP1, B2M, B3GALNT1, BACE1, BACE2, BACH1, BAG2, BAG4, BAIAP2, BARD1, BCAR1, BCAT2, BCKDHB, BCL2, BCL2L11, BCL7A, BCL7B, BEST1, BHLHE41, BMAL1, BMP1, BMP2, BNIP2, BNIP3, BNIP3L, BOLA1, BRAT1, BRCA1, BRCA2, BRD8, BTG2, BUB1, BUB1B, BUB3, BZW1, C1GALT1, C1QBP, C1QL1, C5orf34, CACNB2, CALM3, CAMK2G, CAMLG, CAMTA1, CANX, CAPN3, CAPNS1, CASP3, CASP6, CAVIN1, CBLB, CBS, CBX7, CCDC50, CCDC88C, CCN1, CCN2, CCNA2, CCNB1, CCND1, CCND3, CCNF, CCNG1, CCNG2, CCNJL, CCNL1, CCNT1, CCT2, CCT6A, CD151, CD22, CD36, CD47, CD72, CD74, CDC123, CDC14A, CDC20, CDC25C, CDC42, CDC42BPB, CDC42BPG, CDC6, CDC7, CDH3, CDK1, CDK17, CDK2, CDKN1A, CDKN1C, CDR2, CDS1, CEBPD, CEBPZ, CELF1, CELSR2, CENPB, CENPH, CENPP, CEP152, CEP295, CEP350, CEP41, CEP63, CERS2, CERS4, CERS6, CFLAR, CHAD, CHEK1, CHI3L2, CHKA, CHMP1A, CHST14, CHST7, CHTF18, CHUK, CHURC1, CITED1, CITED4, CKAP4, CKS1B, CKS2, CLCN5, CLEC16A, CLGN, CLIC1, CLIP2, CLMP, CMTR1, CNKSR3, COL15A1, COL3A1, COL4A5, COLGALT1, COMMD8, COPB2, COQ10B, COTL1, COX7B, CPM, CPNE1, CPSF1, CRAT, CREBBP, CREBRF, CRIP2, CROT, CRYZ, CS, CSF1, CSGALNACT1, CSNK1E, CSNK2A2, CSPP1, CST3, CSTF1, CTBP2, CTCF, CTDSPL2, CTH, CTNNA1, CTNNB1, CTNND1, CTNS, CTSF, CUEDC2, CUL1, CUL4B, CWC15, CX3CL1, CXADR, CXCL16, CXXC1, CYBRD1, CYCS, CYP1B1, CYP26B1, CYP51A1, DAB2, DACH1, DAD1, DBF4, DBI, DBT, DCK, DDAH1, DDIT4, DDN, DDR1, DDX10, DDX19A, DDX27, DDX42, DEK, DENND2B, DEPDC1, DEPTOR, DFFA, DFFB, DGCR6L, DHFR, DHODH, DHX40, DIP2C, DLG1, DLG5, DMD, DMXL2, DNA2, DNAJB1, DNAJB5, DNAJC10, DNAJC12, DNAJC3, DNAJC4, DNALI1, DNASE2, DNM1L, DNMBP, DNMT3B, DOCK10, DOCK4, DOCK7, DPAGT1, DPH3, DPM2, DPP8, DTNA, DTNB, DUSP10, DUSP14, DUSP3, DUSP6, DYRK1A, DYRK1B, DZANK1, DZIP1, EBP, EBPL, ECHS1, ECM1, EDC3, EEF2, EEIG1, EFNB3, EGFL7, EGR2, EI24, EID1, EIF2AK2, EIF3H, EIF3J, EIF4A3, EIF4B, EIF4EBP1, EIF5A, EIF6, ELAPOR2, ELK3, ELL, ELOB, ELP5, EMG1, EMP2, ENAH, ENC1, ENDOD1, ENO2, ENPP2, EP300, EPHA3, EPM2A, EPN2, EPOP, EPOR, ERBB2, ERCC2, ERCC3, ERCC5, ERGIC1, ERICH1, ERLIN2, ERO1B, ETFBKMT, ETS1, ETS2, ETV1, EXO1, EXT1, EXT2, EZR, FA2H, FAAH, FABP5, FABP7, FADD, FADS2, FAM133B, FAM168A, FAM76B, FANCM, FARP1, FARSB, FASN, FBLL1, FBLN1, FBN2, FBP1, FBXL20, FBXW4, FBXW7, FCF1, FCGR2A, FCGRT, FDXR, FEN1, FERMT2, FEZ1, FGF2, FGFR1, FGFR1OP2, FGFR3, FH, FKBP11, FLNA, FN1, FOLH1, FOSL1, FOXD3, FOXM1, FOXO3, FRAT1, FRK, FRMD4B, FRY, FRZB, FTH1, FTL, FUCA1, FURIN, FUT4, FXN, FXR1, FXYD6, FYB1, FYN, FZD4, FZD8, G3BP1, GABARAPL2, GABBR1, GABRA5, GAD1, GADD45A, GAL3ST1, GALNT10, GALNT3, GALNT6, GART, GAS1, GAS7, GASK1B, GBA2, GBP2, GDAP1, GFM1, GFRA3, GIMAP5, GINS2, GINS3, GIPC1, GJA1, GJB2, GLIS3, GLOD4, GLRX, GLRX5, GM2A, GMPR, GNA13, GNAI3, GNAQ, GNAZ, GNB4, GNG11, GNG12, GNG2, GNPNAT1, GOLGA3, GOLGA4, GOLGA5, GON4L, GOT1, GPC3, GPR146, GPX4, GPX8, GRAMD1A, GRB14, GREB1, GRID2, GSDMB, GSDME, GSN, GSPT1, GSS, GSTA4, GTF2A1, GTF2H1, GTF2H2, GTF2H3, GTF2I, GTF3C2, GTF3C4, GUK1, H1-0, H1-2, H2AC6, H2AX, H2BC11, H2BC21, H2BC3, H2BC5, H3C10, H3C12, H3C8, H4C13, H4C9, HAT1, HAUS1, HAUS2, HBE1, HBG2, HCCS, HCFC1R1, HDAC1, HDAC4, HDAC8, HDAC9, HDLBP, HES1, HEXIM1, HIF1A, HIPK3, HIVEP2, HIVEP3, HLA-A, HLA-C, HLA-DMA, HLA-E, HMGA1, HMGB2, HMGB3, HMGCR, HMGN3, HMMR, HMOX1, HNRNPA0, HNRNPAB, HNRNPH1, HNRNPL, HNRNPM, HOXA10, HOXA13, HOXD3, HOXD8, HPCAL1, HPS1, HPS4, HRAS, HS2ST1, HSF2, HSF2BP, HSF4, HSP90AA1, HSPA2, HSPA4L, HSPA5, HSPA8, HSPA9, HSPG2, HUWE1, HYLS1, ICAM1, ICAM2, ID1, ID2, ID4, IDH2, IFI30, IFIH1, IFIT3, IFNAR2, IFNGR1, IFT20, IFT57, IGF1R, IGF2R, IGFBP5, IGSF3, IKBKG, IL10RB, IL12A, IL13RA1, IL1RAP, IL4R, IL6ST, ILF3, IMPA2, INPP4B, INPPL1, INSR, IQCK, IQGAP1, IRF2, IRF4, IRF7, ISG20L2, ITCH, ITGA6, ITGB1BP1, ITPR3, JADE1, JADE2, JAM3, JTB, JUN, JUNB, KARS1, KAT6B, KATNA1, KBTBD11, KCNH2, KCNIP1, KCNJ10, KCNJ3, KCNK5, KCNN2, KDM4B, KHDRBS3, KHK, KIAA1549, KIF11, KIF13A, KIF14, KIF18B, KIF1B, KIF3B, KITLG, KLC1, KLF10, KLF12, KLF4, KLF7, KLHDC3, KLHL20, KLHL3, KMT2C, KNL1, KNOP1, KPNA2, KRABD3, L3MBTL1, LAMA3, LAMA4, LAP3, LAPTM4A, LAPTM5, LATS1, LATS2, LCP1, LDHA, LDHB, LDLR, LEPR, LGALS1, LGALS3, LGALS3BP, LHFPL2, LHFPL6, LHPP, LHX2, LIG1, LIMA1, LIMD1, LIMK2, LIPA, LITAF, LLGL1, LMAN1, LMNB1, LOC728392, LOXL2, LPAR2, LPCAT2, LPIN2, LPL, LRP6, LRRC59, LSM5, LST1, LUM, LY6E, LYN, LYST, MAFG, MAGEF1, MAGEH1, MALT1, MAN1C1, MAN2A2, MANEA, MAOA, MAP1S, MAP2K1, MAP2K2, MAP2K3, MAP2K7, MAP3K11, MAP3K14, MAP3K20, MAP3K7, MAP3K8, MAPK1, MAPK3, MAPK6, MAPK8IP1, MAPT, MARCKS, MAT2A, MBNL1, MCAM, MCC, MCM10, MCM5, MCM6, MCTS1, MDFI, MDFIC, MED10, MED26, MEF2A, MEF2C, MELK, METTL26, MFAP2, MGAT4A, MICAL2, MINPP1, MKI67, MLH1, MLLT3, MLLT6, MMP15, MND1, MOB2, MOGS, MPC1, MPDZ, MPHOSPH9, MPZL2, MRPL15, MRPL3, MRPS18A, MSH2, MSH6, MSN, MT1G, MT2A, MTHFD1, MTMR14, MTMR3, MTOR, MTR, MTUS1, MYB, MYBL2, MYCBP2, MYEF2, MYH14, MYH9, MYL12B, MYL5, MYLIP, MYO16, MYO1D, MZF1, MZT1, N4BP2L1, NAA50, NAB1, NAGK, NAP1L2, NAPG, NASP, NAXD, NBL1, NCAM2, NCAPG2, NCAPH, NCBP1, NCK1, NCOA7, NDUFA13, NDUFA2, NDUFB7, NDUFV2, NECTIN2, NEMP1, NES, NET1, NF2, NFATC2, NFIB, NFKB2, NFKBIA, NFKBIZ, NFYB, NHLRC2, NHP2, NIBAN1, NIT2, NKTR, NME7, NOD1, NOD2, NOG, NOL8, NOLC1, NOP58, NPC2, NPR3, NR2C2AP, NR2F1, NR2F2, NR2F6, NR4A1, NR5A2, NRG4, NRIP1, NTN1, NUCKS1, NUMA1, NUMBL, NUP107, NUP62, NUP85, OAZ1, OAZ3, OGFR, OGG1, OPA1, OPTN, ORC1, ORC5, OSBPL9, OSGIN2, OSMR, OXSR1, P4HA1, PABPC1, PACS2, PAFAH1B1, PAIP1, PAN3, PAQR6, PARD6A, PARN, PATZ1, PC, PCBP2, PCDH9, PCK2, PCNA, PCP4L1, PDE4B, PDGFRA, PDIA4, PDK1, PDLIM7, PDPK1, PEA15, PELI2, PEX10, PEX6, PFDN2, PFKM, PGLS, PGP, PGS1, PHB1, PHF11, PHF20L1, PHGDH, PHLDA1, PHLDA2, PHYH, PI4K2A, PI4KA, PICALM, PIGU, PIGY, PIGZ, PIK3CA, PIK3CB, PIK3IP1, PIK3R1, PIK3R2, PIK3R3, PIM1, PIM3, PIN1, PIP5K1A, PIP5K1C, PITPNC1, PITPNM2, PKD1, PKM, PKMYT1, PKP2, PLA2G12A, PLA2G4A, PLA2G4B, PLAAT1, PLCB4, PLD3, PLEKHA2, PLIN2, PLK2, PLK3, PLK4, PLLP, PLOD2, PLP1, PLPP1, PMM1, PMP22, PNPLA6, POC1A, POFUT4, POLA1, POLD4, POLE2, POLQ, POLR2E, POLR2I, POLR2L, POLRMT, POP1, POP7, POSTN, PPA1, PPARD, PPFIA1, PPM1E, PPP1CC, PPP1R3D, PPP1R9A, PPP2CA, PPP2CB, PPP2R2A, PPP2R2D, PPP2R3C, PPP2R5A, PPP2R5C, PPP3CB, PPP6C, PRC1, PRDX1, PREP, PRKAB1, PRKAB2, PRKACA, PRKACB, PRKAR1A, PRKAR1B, PRKAR2A, PRKCA, PRKCD, PRKCE, PRMT2IP, PROSER1, PRPF19, PRPF40A, PRSS23, PRUNE2, PRXL2A, PSAT1, PSMA2, PSMA6, PSMB10, PSMB2, PSMB6, PSMB7, PSMC1, PSMC2, PSMC3, PSMC5, PSMC6, PSMD1, PSMD11, PSMD12, PSMD6, PSMD7, PSMD9, PSME2, PSMF1, PSMG2, PSPC1, PTN, PTPN2, PTPN21, PTPRCAP, PTPRE, PTPRG, PTPRK, PTS, PTTG1, PTTG1IP, PUF60, PVR, PXDN, PYGL, QDPR, QRSL1, QSOX1, QTRT2, RAB15, RAB1A, RAB3GAP1, RAB4A, RAB6A, RABEPK, RABGAP1L, RABGEF1, RAD21, RAD54L, RAF1, RALBP1, RALGDS, RANBP1, RANBP9, RAP1A, RARRES1, RARRES2, RBBP6, RBBP8, RBIS, RBKS, RBL1, RBM14, RBM33, RBM8A, RBMS1, RBMX, RBPJ, RBPMS, RBX1, RCC1, RCC2, RDH11, REL, RELA, RELL1, RER1, RETREG2, REV1, RFC4, RGMA, RGS10, RGS16, RGS2, RGS5, RHBDD1, RHEB, RHOB, RHOBTB3, RHOF, RICTOR, RIMKLB, RIPK2, RIT1, RMDN1, RNASE1, RNASE4, RNF13, RNF14, RNF144B, RNF149, RNF4, RNF7, RNH1, RNMT, RPA2, RPAIN, RPGRIP1L, RPL12, RPL15, RPL18A, RPL23, RPL26L1, RPL27A, RPL29, RPL3, RPL38, RPL39, RPL8, RPS2, RPS25, RPS27, RPS27A, RPS3A, RPS6, RPS6KA3, RPS6KA5, RRM1, RRM2, RSF1, RSL1D1, RSRC1, RUFY3, RYBP, S100A1, S100A11, S100B, SACK1H, SAMM50, SAP30, SAR1A, SATB1, SCAF11, SCCPDH, SCD, SCFD1, SCG5, SCHIP1, SCLY, SCO2, SCYL3, SDC4, SDF2, SDHC, SEC22A, SEC23B, SEC31B, SECISBP2, SELENOM, SELENOP, SELENOS, SELENOW, SEMA3D, SEMA4C, SEPSECS, SERINC5, SERPINE2, SERPINI1, SETD5, SFPQ, SFRP1, SGK1, SGK3, SH2B1, SH2B2, SH3BP4, SHB, SHC1, SHC2, SHCBP1, SIPA1L3, SIRPA, SIRT4, SIX5, SKIC3, SKIL, SKP1, SKP2, SLBP, SLC12A2, SLC16A6, SLC1A1, SLC25A1, SLC25A37, SLC26A2, SLC27A5, SLC29A2, SLC2A3, SLC30A9, SLC35A3, SLC35G1, SLC38A2, SLC4A2, SLC4A7, SLC7A5, SLC7A8, SLC9B2, SLCO4A1, SLCO5A1, SLIT2, SMAD2, SMAD5, SMARCA1, SMARCA5, SMARCC1, SMARCD3, SMC1A, SMC2, SMC5, SMDT1, SMG1, SMO, SMOC2, SMOX, SMPD1, SMURF1, SMURF2, SNAP23, SNAPC2, SNAPIN, SNRK, SNRPA, SNRPF, SNRPG, SNTB2, SNX24, SNX5, SOD1, SOD2, SORL1, SOX12, SOX2, SP1, SPAG9, SPARC, SPEN, SPHK1, SPIRE1, SPP1, SPRED1, SPRY1, SPSB1, SPTAN1, SPTBN2, SRGN, SRP72, SRSF1, SRSF7, SSBP1, SSBP2, SSPN, SSRP1, STAM2, STAMBP, STARD8, STAT1, STAT3, STK17A, STK38, STK38L, STK39, STMN1, STOM, STRADA, STS, STX16, STX5, STX6, SUB1, SUPT16H, SUPT20H, SUPT3H, SUSD5, SUV39H2, SVIL, SYCE2, SYNJ2, SYTL2, TAF9, TAMM41, TAOK1, TAOK2, TAP1, TARS1, TAX1BP1, TAX1BP3, TBC1D1, TBC1D8, TBK1, TBL1XR1, TCF25, TCF4, TCF7, TCOF1, TCP11, TEAD2, TEAD4, TEF, TERF1, TERF2IP, TERT, TESK1, TFAP2A, TFCP2, TFDP1, TGFBR1, TGFBR3, THBS1, THBS2, THBS4, THTPA, TIA1, TIAL1, TIAM1, TIMM9, TIMP2, TIMP3, TIMP4, TJP1, TK1, TK2, TLE5, TLR2, TM9SF1, TMCC2, TMED1, TMEM151A, TMEM158, TMEM230, TMEM263, TMEM64, TMSB10, TNC, TNFAIP3, TNFAIP8, TNFRSF12A, TNFRSF14, TNFSF13, TOB1, TOE1, TOP2A, TP53, TP53INP1, TPD52, TPD52L1, TPI1, TPM4, TPP2, TPX2, TRA2B, TRAF1, TRAF3, TRAF5, TRAF6, TRAK2, TRAM1, TRAPPC1, TRAPPC10, TRAPPC8, TRIAP1, TRIB2, TRIM13, TRIM2, TRIM27, TRIM37, TRIM44, TRIM52, TRIO, TRIP11, TRIP6, TRPV1, TSC1, TSC22D1, TSC22D3, TSC22D4, TSFM, TSG101, TSPAN5, TSPAN8, TTC39A, TTI2, TUBA4A, TUBB2A, TUBB4B, TXNIP, TXNRD1, TXNRD2, UAP1L1, UBA52, UBE2E1, UBE2G1, UBE2G2, UBE2L6, UBE2S, UBE2V1, UBE2W, UBE4A, UBLCP1, UBXN8, UCK2, UCP2, UFM1, UGT8, UHMK1, UHRF1, UNC119, UNC50, UQCRFS1, UQCRHL, UROS, USP15, USP48, USP5, USP9X, UTP3, VCAN, VDAC2, VDAC3, VHL, VIM, VLDLR, VPS13A, VPS33B, VPS4A, WARS1, WASF1, WDR1, WDR46, WIPI1, WSB1, WTAP, WWC1, WWOX, XAB2, XBP1, XPA, XPNPEP1, XPO1, XRCC2, XRCC6, XYLB, YARS1, YES1, YPEL2, YWHAE, YWHAH, YWHAQ, ZBTB35, ZDHHC20, ZEB2, ZER1, ZFAND5, ZFP36L1, ZFP36L2, ZFX, ZFYVE9, ZIK1, ZMYND8, ZNF140, ZNF142, ZNF146, ZNF148, ZNF222, ZNF24, ZNF292, ZNF33B, ZNF341, ZNF350, ZNF395, ZNF483, ZNF672, ZSCAN31, ZSWIM6

Column: NIHMS882515-supplement-Supp_Table_4.xlsx-GSEA_Genesets_Analyzed-ATP6V1B1
Caption: to annotate differentially enriched biological pathways (Fig. 2b, c, Extended Data Fig. 4, and **Supplementary Table 4a–f**)
Genes (1488): A2M, AARS1, AATF, ABAT, ABCD3, ABCD4, ABCF1, ABHD11, ABR, ACAA1, ACACB, ACAN, ACAP2, ACD, ACP1, ACP5, ACTB, ACTL6A, ACTN1, ACTR3, ACVR1B, ACY1, ADAM15, ADAMTS18, ADARB1, ADCY2, ADD1, ADIPOR2, ADNP, ADORA2A, ADORA2B, ADSL, AFAP1L1, AFF4, AGA, AGK, AGPS, AHCTF1, AHNAK, AHNAK2, AHRR, AIFM1, AKAP12, AKR1B1, ALDH18A1, ALDH2, ALG12, ALMS1, AMD1, AMFR, AMIGO2, ANAPC1, ANG, ANKRD7, ANLN, ANP32A, ANP32E, ANXA11, AOPEP, AP1M1, AP1S1, AP1S2, AP2S1, AP3S1, APAF1, APBB1, API5, APLF, APOC2, APOE, APOL2, APOL6, APPBP2, APRT, AR, ARAF, ARAP1, ARCN1, ARF1, ARF4, ARHGAP27, ARHGDIB, ARHGEF6, ARID1B, ARID3A, ARID4A, ARID5B, ARIH1, ARIH2, ARL1, ARL6IP5, ARNT, ARPC1B, ARPC2, ARRDC4, ARSA, ASAP2, ASB9, ASF1B, ASPH, ASRGL1, ASTN2, ATAD3A, ATF4, ATF6B, ATG16L1, ATG5, ATM, ATP1A1, ATP2A1, ATP5F1A, ATP5F1E, ATP5MC1, ATP5PO, ATP6V1B2, ATP6V1E1, ATP7B, ATPAF2, ATRN, ATXN1, AURKA, AUTS2, AVEN, B2M, B3GAT3, B3GNT5, B4GALT3, BACH1, BAG1, BAIAP2, BAIAP3, BAK1, BBOX1, BBX, BCAR1, BCAR3, BCAS1, BCAS4, BCAT1, BCKDHA, BCKDK, BCL2, BCL2L1, BEX1, BIRC2, BIRC3, BLCAP, BMP2, BMP6, BMPR1A, BRCA1, BRD8, BST2, BTG1, BUD31, C11orf58, C14orf119, C1GALT1, C1QTNF6, C5, C5orf34, CA12, CA2, CAB39L, CABLES1, CACNB3, CAD, CAMKK2, CAMLG, CAP1, CAPG, CAPN5, CAPZA1, CASK, CASP2, CASP7, CASP8AP2, CAST, CAVIN1, CBX2, CBX5, CBX7, CCDC117, CCDC15, CCDC92, CCN2, CCNA2, CCNB1, CCNC, CCND3, CCNE1, CCNE2, CCNG1, CCNG2, CCNO, CCT6A, CD151, CD2AP, CD320, CD55, CD83, CD9, CDC20, CDC23, CDC40, CDC42, CDC42BPA, CDC42BPG, CDC6, CDCA3, CDCA8, CDH1, CDH13, CDK1, CDK2, CDK7, CDKN1A, CDKN1C, CDKN2AIP, CDKN3, CDV3, CDYL, CEBPB, CEBPD, CEMIP2, CENPA, CENPE, CENPF, CENPM, CEP135, CEP55, CEP70, CEP76, CEP97, CES2, CFDP1, CFL2, CHD2, CHD7, CHDH, CHKA, CHMP2A, CHST10, CHST11, CIP2A, CIRBP, CITED2, CKS1B, CKS2, CLASP1, CLASP2, CLDN11, CLDND1, CLIC1, CLIC4, CLN3, CLN6, CMPK1, CNIH4, CNTN1, COASY, COBL, COL11A2, COL12A1, COL15A1, COL18A1, COL19A1, COL3A1, COL4A5, COL5A2, COL6A1, COPS5, COQ8A, COTL1, COX11, COX18, COX5B, COX7A2, COX7B, COX8A, COXFA4L2, CPSF1, CPSF4, CPT1A, CRABP1, CREB1, CREG1, CREM, CRK, CSF1, CSGALNACT2, CSPP1, CSRNP1, CSRP2, CSTF1, CTCF, CTNNAL1, CTPS1, CTSB, CTSC, CTSL, CTSO, CTTN, CUL4A, CXADR, CXCL16, CYB561, CYCS, CYFIP1, CYLD, CYP2R1, DAPK3, DAXX, DBF4, DCC, DCP2, DCPS, DCTN6, DCTPP1, DDB2, DDIT3, DDOST, DDR1, DDX21, DDX23, DDX27, DDX3X, DEDD, DEK, DENND2A, DENR, DEPTOR, DGKQ, DHCR24, DHRS12, DIS3, DISC1, DLG1, DLG3, DLG4, DLX6, DMAC2L, DMC1, DMD, DMPK, DNAJB14, DNAJB2, DNAJB4, DNAJB5, DNAJB6, DNAJC2, DNAJC7, DNER, DNTTIP1, DOCK8, DPH3, DPM3, DPYSL3, DTNA, DUSP10, DUSP11, DUSP2, DUSP22, DUSP5, DUSP6, DYNC1H1, DYNC1I1, DYNC1I2, DYNC1LI2, DYNLL1, DYNLL2, DYNLT1, E2F3, E2F4, E2F6, EDA, EDC4, EDEM1, EDNRB, EED, EEF1A1, EEF1E1, EEF2, EFNB2, EHD1, EHMT2, EIF2AK1, EIF2AK2, EIF2AK3, EIF3A, EIF3B, EIF3I, EIF3M, EIF4A1, EIF4B, EIF4E, EIF4G2, EIF4H, EIF5A, ELAC1, ELAVL1, ELF2, ELK1, ELK4, ELMO1, ELOA, ELOVL1, ELOVL2, EMILIN2, EML4, EMP1, EMP2, EMP3, ENC1, ENDOD1, ENO1, ENOPH1, ENOSF1, ENTPD7, ENTREP3, ENY2, EPHB4, ERBIN, ERCC2, ERCC3, ERCC4, ERCC6L, ERGIC1, ERI2, ERP44, ESPN, ESYT1, ETS1, ETS2, ETV1, EWSR1, EXD2, EXOC5, EXOSC5, EXTL2, EYA1, EZR, F11R, F12, FADS1, FAF1, FAM120AOS, FAM131A, FAM20C, FAM76A, FAM89B, FANCG, FAXDC2, FBLIM1, FBLN1, FBP1, FBXL19, FBXO7, FBXW11, FCGRT, FEN1, FER, FEZ1, FEZ2, FGF13, FGF2, FGF7, FGFR2, FGGY, FGL2, FH, FKBP4, FLOT2, FLRT3, FN1, FNDC3B, FOS, FOXD1, FOXN3, FOXO1, FRS2, FRY, FST, FUCA1, FUOM, FXR1, FXYD3, FYB1, FYN, FZD5, FZD8, G3BP1, GABARAPL1, GABARAPL2, GAD1, GADD45A, GADD45B, GALK1, GALNT3, GALNT4, GALNT7, GALT, GAPDH, GAREM1, GAS1, GATAD1, GCH1, GCHFR, GCLM, GCSH, GDF10, GDNF, GEM, GEMIN6, GEMIN8, GFOD1, GFPT1, GFPT2, GFUS, GID4, GINS1, GLA, GLRX, GLS, GLUL, GMNN, GMPR, GNA11, GNA13, GNAI2, GNAL, GNAO1, GNAQ, GNAS, GNB2, GNB3, GNB5, GNG12, GNG2, GNS, GOLGA3, GOLGA7, GOSR1, GOT1, GOT2, GPAA1, GPD1, GPS1, GPX3, GPX7, GPX8, GRHPR, GRIA3, GRK5, GSDMB, GSTO1, GTF2H4, GTF3C3, GXYLT2, GYPC, H1-0, H2AC6, H2BC12, H3-3B, H3C10, H3C12, H4C9, H6PD, HACD1, HACL2, HAGH, HAS2, HAT1, HAUS1, HAUS6, HBG2, HCCS, HDAC1, HDAC6, HDDC3, HELLS, HERC3, HERC4, HERPUD1, HEXA, HGS, HIBADH, HIC2, HINT2, HIPK1, HIPK2, HK2, HLA-B, HLA-DMA, HLA-F, HMGB2, HMGCL, HMGCR, HMOX1, HNRNPA0, HNRNPM, HNRNPU, HPRT1, HPS1, HPS4, HR, HRAS, HSBP1, HSF2, HSP90B1, HSPA12A, HSPA2, HSPA8, HSPB1, HSPD1, HSPE1, HTT, HVCN1, IARS1, ICMT, ID2, ID3, ID4, IDE, IDH3B, IDI1, IDS, IDUA, IFI30, IFI44, IFIT1, IFIT2, IFITM1, IFITM3, IFNAR1, IFNGR1, IFRD1, IGF2BP2, IGFBP2, IKBKE, IL10RB, IL17RA, IL1RAP, IL20RB, IL4R, ILK, ILRUN, IMMT, IMPA1, INAFM1, INPP1, INPP5K, IPO5, IPPK, IQGAP1, IREB2, IRF1, IRF4, IRF7, IRS2, ISG15, ISG20, ITGA4, ITGAE, ITGAV, ITM2B, ITPR2, IVNS1ABP, JAG2, JAK2, JARID2, JAZF1, JMJD8, JMY, JPT1, JTB, JUN, JUP, KALRN, KANK2, KCNC4, KCNH2, KCNJ14, KCNJ3, KIAA1217, KIF20A, KIF22, KIF4A, KIF5B, KLF10, KLF11, KLF12, KLF6, KLF9, KLHL15, KLHL28, KLRG1, KMT5C, KPNA2, KPNA3, KPNB1, KRR1, KTN1, LAMA1, LAMC1, LATS1, LATS2, LBR, LCLAT1, LDHA, LEF1, LEPROTL1, LGALS3, LGR5, LIG3, LIG4, LIMCH1, LIN7A, LMAN1, LMNA, LNPEP, LOC728392, LOX, LOXL3, LRFN4, LRP1, LRP4, LRP6, LRPAP1, LSM1, LSM5, LST1, LTN1, LUZP1, LYN, LYPLA1, MAD2L1, MAF, MAFG, MAG, MAGI2, MALT1, MAML1, MAML3, MAOA, MAP1LC3A, MAP1S, MAP2K2, MAP2K3, MAP2K4, MAP2K5, MAP3K1, MAP3K2, MAP3K3, MAP3K4, MAP4K4, MAP7D2, MAPK1, MAPK12, MAPK3, MAPK4, MAPKAPK3, MARCKS, MARK2, MBD1, MBD2, MBOAT2, MCM10, MCM2, MCM7, MCUB, MDFI, MDM4, ME2, MED27, MED8, MEF2A, MEF2C, MET, METRN, METTL1, METTL9, MFAP2, MFAP3, MFAP3L, MFN1, MGLL, MGP, MICA, MICALL2, MINK1, MIS18BP1, MKI67, MLF2, MLST8, MMP14, MNAT1, MOB1A, MOB3C, MOGS, MORC3, MORN2, MPC2, MRPL13, MRPL14, MRPL19, MRPL55, MRPS12, MRPS18B, MRPS31, MSH2, MSH5, MSRB1, MT2A, MTA1, MTDH, MTHFD2, MTUS1, MVD, MYC, MYEF2, MYO16, MYO5C, MYO9B, MYRF, NAA15, NABP1, NACA, NADK, NAE1, NAPA, NAT1, NAV3, NBN, NCAM1, NCAPH, NCK2, NCOA4, NCS1, NDN, NDRG1, NDRG2, NDUFA1, NDUFA2, NDUFB10, NDUFB8, NDUFS7, NDUFV1, NDUFV3, NECAP1, NECTIN1, NECTIN2, NECTIN3, NEDD4, NELL2, NF1, NFATC1, NFE2L1, NFE2L3, NFIL3, NHERF1, NHERF2, NIBAN2, NID1, NLK, NME4, NME7, NOD1, NOLC1, NOTCH2, NPAS2, NPHP1, NPL, NPM2, NPNT, NPRL3, NQO1, NR1H3, NR4A1, NR4A2, NRBF2, NRP1, NRTN, NSUN7, NTAQ1, NUCB1, NUCLEOLIN, NUDT14, NUMA1, NUMB, NUP107, NUP153, NUP160, NUP62, NUP93, NXF3, OAS3, OAT, OAZ1, OCIAD1, ODC1, OGDHL, OLAH, OR2B6, ORMDL2, OSBPL8, OSER1, OXSR1, P2RX5, PA2G4, PABPN1, PACS2, PAIP1, PAK1, PAK1IP1, PALM2AKAP2, PAM, PARP12, PARP8, PAWR, PBLD, PCBD1, PCBP4, PCK2, PCNA, PCOLCE2, PCP4L1, PCTP, PDAP1, PDCD6, PDGFRA, PDHX, PDK4, PDLIM7, PDSS2, PDXDC1, PEBP1, PELI2, PEX39, PEX7, PFKL, PGAP1, PGAP6, PGD, PGK1, PGPEP1, PHF11, PHGDH, PHIP, PHYH, PIEZO1, PIF1, PIGT, PIGU, PIGV, PIGZ, PIK3C2A, PIK3CA, PIK3CB, PIK3CD, PIK3R1, PIK3R2, PIK3R3, PIM3, PIMREG, PIN1, PITPNB, PKP4, PLA2G12A, PLA2G3, PLA2G4A, PLA2G6, PLAG1, PLAT, PLCB1, PLCB4, PLCD1, PLCE1, PLEKHA5, PLEKHF1, PLIN2, PLK1, PLK2, PLK3, PLK4, PLOD2, PLP1, PLPP1, PLXNC1, PMM2, PMS1, PNP, PNRC2, POC1A, POLD1, POLD3, POLD4, POLE2, POLG2, POLH, POLR1C, POLR2B, POLR2H, POLR2J, POLR3D, PON2, PORCN, POSTN, PPA1, PPAN, PPARA, PPIP5K2, PPM1A, PPM1G, PPM1K, PPOX, PPP1CA, PPP1CB, PPP2CB, PPP2R1B, PREX1, PRKACA, PRKACB, PRKAG2, PRKAR1A, PRKAR1B, PRKAR2A, PRKCD, PRKCE, PRMT5, PRPS1, PRPSAP2, PRR11, PRSS23, PSD3, PSEN1, PSMA1, PSMA3, PSMB10, PSMB2, PSMB3, PSMB4, PSMB7, PSMB8, PSMC1, PSMC4, PSMC6, PSMD1, PSMD12, PSMD13, PSMD14, PSMD6, PSMD8, PSME3, PTGES3, PTGR1, PTGR3, PTP4A1, PTPN1, PTPRF, PTPRJ, PTPRK, PTPRO, PXDN, PYROXD1, QSOX1, RAB14, RAB30, RAB34, RAB42, RAB6A, RAB9A, RABEPK, RABGAP1, RABIF, RAC1, RACK1, RAD18, RAD21, RAD50, RAD51, RAD52, RAF1, RALB, RALGPS2, RAMP1, RAMP2, RAN, RAPH1, RARG, RARS1, RASAL2, RBBP4, RBKS, RBM26, RBPMS, RDH13, RDH14, RDX, RECK, RECQL, RERE, RFLNB, RGS2, RHOA, RHOB, RIMKLA, RIPK1, RIPK2, RIPK4, RLIM, RMND5B, RND1, RND3, RNF126, RNF130, RNF150, RNF6, RNH1, RNPEP, RPA2, RPE, RPGRIP1L, RPIA, RPL10A, RPL13, RPL17, RPL19, RPL29, RPL31, RPL37, RPL39, RPL41, RPL8, RPL9, RPN1, RPP40, RPS10, RPS25, RPS27A, RPS4X, RPS5, RPS6, RPS6KA1, RPS6KA3, RPS6KB2, RPS9, RRM2, RTCA, RTKN, RTKN2, RTN4R, RTRAF, RUFY1, RUNX2, RXRA, RYK, S100A6, S100B, SAC3D1, SAMHD1, SAR1A, SARAF, SAT1, SAXO6, SBNO2, SCAF11, SCARB1, SCO2, SCRN1, SDC1, SDF2, SDHC, SEC63, SEH1L, SELENBP1, SELENOW, SEMA3A, SEMA3E, SEMA4D, SENP1, SEPHS2, SERP1, SERPINE2, SERPINH1, SET, SF1, SFPQ, SFRP1, SFT2D2, SGK3, SGPL1, SGSM3, SHB, SHC1, SHC3, SHISA5, SHKBP1, SHMT2, SHROOM2, SIDT2, SIK3, SIRT5, SIRT6, SKA1, SKP1, SLC12A2, SLC16A1, SLC18A1, SLC18B1, SLC19A1, SLC1A1, SLC20A2, SLC22A4, SLC25A11, SLC25A16, SLC25A3, SLC25A46, SLC29A1, SLC2A10, SLC2A4, SLC31A2, SLC35A2, SLC39A10, SLC39A8, SLC43A2, SLC44A1, SLC46A1, SLC46A3, SLC47A1, SLC4A2, SLC5A6, SLC6A6, SLC7A8, SLIT2, SMAGP, SMARCA1, SMARCA4, SMARCC1, SMARCC2, SMARCE1, SMC3, SMOC2, SMPD2, SMPDL3A, SMS, SMURF1, SNAPC3, SNN, SNRPB2, SNRPC, SNW1, SNX24, SNX30, SNX6, SOCS2, SOCS3, SOD1, SOD2, SOD3, SORBS1, SORT1, SOS1, SPARC, SPC24, SPCS2, SPCS3, SPECC1, SPON1, SPOP, SPRY2, SPTBN1, SPTBN2, SPTLC2, SPTSSA, SQLE, SRC, SRD5A1, SREBF1, SRGN, SRP19, SRP9, SRPX, SRSF1, SRSF10, SRSF9, SRXN1, SSBP1, SSBP2, ST3GAL5, ST6GALNAC2, ST6GALNAC6, STAT1, STAT5B, STEAP1, STIMATE, STK17B, STK4, STOML1, STRADA, STX16, STX2, STX5, SUFU, SUSD6, SUZ12, SYMPK, SYNE1, SYNGR2, SYTL4, SZRD1, TAMM41, TAP2, TAPBPL, TARDBP, TAS2R14, TAX1BP1, TBC1D8B, TBC1D9, TBL1X, TBPL1, TCF12, TCF20, TCF3, TCF4, TDG, TENT4A, TFCP2, TFG, TGFB1I1, TGFB2, TGFBR1, TGFBR3, TGIF1, THOC2, TIAM1, TIAM2, TIMELESS, TIMM10, TIMM17A, TIMP3, TIMP4, TIPIN, TJP1, TLE3, TLR6, TM7SF2, TMC6, TMCO6, TMED10, TMEM121, TMEM132A, TMEM158, TMEM62, TMPO, TMSB15A, TMX4, TNFAIP3, TNFRSF10B, TNK2, TNNI3, TNS1, TOMM40, TOP1, TOP1MT, TOP2A, TOP3A, TP53, TP53INP1, TPD52, TPD52L1, TPX2, TRA2B, TRAF2, TRAF3IP2, TRAF5, TRAF6, TRAM1, TRAPPC10, TREX1, TRIAP1, TRIB1, TRIM2, TRIM22, TRIM36, TRIM38, TRIM5, TRIM68, TRIP13, TRIP4, TRIP6, TRNT1, TSC1, TSG101, TSLIG3A, TSPAN5, TSPAN7, TST, TTYH1, TUBA1A, TUBB2A, TUBG1, TUBGCP5, TUG1, TXN, TXNDC12, TYMS, TYR, U2SURP, UAP1, UBA52, UBB, UBE2C, UBE2E1, UBE2S, UBE4B, UBP1, UBXN7, UFSP2, UGDH, UNC119, UNG, UPF2, USF2, USP14, USP28, USP7, USP9X, VAMP3, VAMP5, VAT1, VCAN, VCL, VCP, VDAC1, VDR, VEGFA, VEGFB, VEZF1, VPS13B, VRK1, VWA8, WARS1, WDFY3, WDHD1, WDR12, WDR18, WDR43, WDR48, WDR75, WDR76, WDR83, WEE1, WIPF1, WTAP, XPO7, XRCC3, XRCC6, XRN2, YEATS4, YIF1A, YKT6, YTHDF2, YWHAB, YWHAE, ZBTB22, ZBTB38, ZC3H15, ZEB2, ZFP1, ZFP36, ZFP36L1, ZFP62, ZFX, ZFYVE1, ZFYVE16, ZFYVE26, ZMIZ1, ZMYM6, ZNF135, ZNF148, ZNF222, ZNF292, ZNF32, ZNF532, ZNF567, ZNF587, ZNF777
